Source: Rummagene, which extracts columns of genes from supplementary tables. Genes are given as human symbols even where the study used another organism, and not in the table's order.

Genes (10): CETN3, DDX49, DNAJC15, KEAP1, NVL, OXA1L, SCCPDH, TES, UBQLN2, YME1L1
Column: btab642_supplementary_data.pdf-6-Gene_Symbol
Caption: **Supplementary data**  Click here for additional data file

Genes (10): BTG2, NENF, PDS5B, PIP4K2B, PPIF, PRSS23, RNPS1, SYPL1, TRIM13, VAMP7
Column: btab642_supplementary_data.pdf-7-Gene_Symbol
Caption: **Supplementary data**  Click here for additional data file

Genes (10): CKB, DDR1, EBNA1BP2, FMO2, IFIT5, MLEC, PAFAH1B1, RAB21, RTN2, USP1
Column: btab642_supplementary_data.pdf-13-Gene_Symbol
Caption: **Supplementary data**  Click here for additional data file

Paper: PMC8687180
